Gene lists read by software from the paper's tables and supplementary files (Rummagene). Names were converted to human gene symbols, whatever the organism studied; row order is not kept.

Genes (6): ESRP1, FUS, NOVA1, SRSF1, SRSF10, U2AF2
Column: CTM2-15-e70369.nxml-TABLE_2-Splicing_factors

Genes (5): PTBP1, PTBP2, SRSF1, SRSF2, SRSF7
Column: CTM2-15-e70369.nxml-TABLE_3-Splicing_factors

Paper: PMC12179342
